Paper: PMC10806268 (part 58 of 167)
Source: Rummagene, which extracts columns of genes from supplementary tables. Genes are given as human symbols even where the study used another organism, and not in the table's order.

Column: mmc5.xlsx-h_all_v2022_1_Hs_symbols-Unnamed_156
Genes (1236): ABCA12, ABCA2, ABCA3, ABCB11, ABCB9, ABCC2, ABCC3, ABCD1, ABCD4, ABCG1, ABL1, ABRAXAS1, ACAA1, ACADVL, ACE, ACOX1, ACP5, ACSM2B, ACTL6B, ACTL9, ACTN3, ADA2, ADAM2, ADAMTS1, ADAMTS12, ADAMTS15, ADCY3, ADCY5, ADCYAP1, ADM, ADRA1A, AFDN, AGAP1, AGO1, AGO4, AGT, AIF1L, AIRE, AK7, AKAP17A, AKAP6, AKT1, ALDH1A2, ALOX15, ALOX5, ALPK1, AMBRA1, AMD1, AMH, AMPD2, ANGPT1, ANGPTL8, ANK3, ANKH, ANKLE1, ANKRD31, ANKRD9, ANO6, ANXA1, ANXA2, ANXA5, AP1G1, AP1S1, AP1S3, AP2A2, AP2M1, APC, APH1A, APOA2, APOA4, APOBEC1, APOBEC2, APOD, APOE, APOL3, AQP3, ARF4, ARF6, ARHGAP11B, ARHGEF7, ARID2, ARTN, ASAP3, ASCL2, ASS1, ATF4, ATG5, ATM, ATP2A1, ATP2A3, ATP2C1, ATP5F1B, ATP5F1C, ATP6V1G1, ATP8A2, ATPSCKMT, AURKA, AVPR1A, AZGP1, BAAT, BAD, BAP1, BATF2, BBS4, BCAS3, BCL10, BCL7A, BCL9L, BECN1, BGLAP, BIK, BIRC5, BIRC6, BLOC1S2, BMP4, BMP6, BMP7, BMPR2, BPI, BPNT2, BRCA2, BRD7, BRINP2, BRIP1, BRIX1, BRPF1, BRPF3, BTC, BTF3, C2CD5, C4BPA, CACNA1C, CACNA1S, CACNA2D1, CACNB4, CALCA, CALCOCO1, CALM1, CALM3, CAMSAP3, CAPN10, CASP3, CASP4, CASP6, CASP9, CAV1, CAV3, CBLB, CBR1, CBX2, CBX5, CCDC39, CCDC78, CCL1, CCL11, CCL18, CCL19, CCL20, CCL3, CCN3, CCNE2, CCNYL1, CCR5, CD109, CD1D, CD28, CD36, CD63, CD74, CD79A, CD81, CD86, CDC25A, CDC7, CDK16, CDK20, CDK5R1, CEACAM1, CEACAM6, CECR2, CELF2, CENPC, CENPT, CEP350, CEP57, CEP89, CES2, CGAS, CHCHD10, CHD7, CHMP1B, CHMP7, CHRNA3, CHRNB2, CHUK, CKAP5, CLCA4, CLEC4D, CLIC1, CLN3, CLNS1A, CLTRN, CNGB1, CNOT2, CNR1, CNTF, CNTN1, CNTN2, CNTNAP2, COL2A1, COL4A1, COL4A6, COL6A1, COLEC11, COLEC12, COMMD1, COPB1, CORT, COTL1, COX4I1, COX5A, COX6C, CPEB3, CPNE7, CPS1, CRB1, CRHR1, CRIPTO, CRTAM, CSF1, CSF3R, CSN2, CSNK1E, CSNK2A1, CSNK2A2, CST3, CTDSPL2, CTNNB1, CTSC, CTSD, CTSE, CTSG, CXCL12, CXCL6, CYB5A, CYBB, CYFIP1, CYP11A1, CYP26B1, CYP2A13, CYP2S1, CYP3A5, CYP4F11, CYP4F2, CYP4F3, CYSLTR2, DAB2IP, DACT1, DAD1, DAG1, DAPK2, DAPK3, DAZ1, DAZL, DCC, DCLK2, DCN, DCT, DDIT3, DDX1, DDX20, DDX39A, DDX3X, DDX49, DDX54, DEFB104A, DEPDC1B, DGAT2, DHFR, DHODH, DHX36, DHX38, DIAPH1, DIP2A, DKC1, DLG1, DLG2, DLL3, DLX2, DMC1, DNAAF1, DNAH11, DNAH3, DNAH6, DNAI3, DNAJA4, DNAJC19, DNASE2, DNM2, DOCK5, DOCK7, DOCK8, DOT1L, DPP4, DRAXIN, DRD2, DRD4, DSG3, DUSP7, DVL1, DVL2, DYNC1H1, DYNC2I2, DYNC2LI1, EARS2, ECM1, EDN3, EEF1A2, EGR1, EGR2, EHD4, EHMT2, EID3, EIF2AK4, EIF2B1, EIF2B3, EIF5, EIF5A, ELF1, ELOVL6, EMB, EME2, ENDOG, ENG, ENPP1, ENTPD1, EOMES, EPB41, EPB41L1, EPGN, EPHA4, EPHA5, EPHB2, EPM2AIP1, EPO, EPPIN, EPS8L2, ERBB3, ERBB4, ERCC3, ESRP1, ESRRB, ETNK1, ETNK2, ETV2, EVX1, EXOC6, EXOSC2, F11R, F2, F2R, FA2H, FABP2, FAF2, FAM162A, FAS, FBH1, FBXL3, FBXO32, FBXO34, FCER1G, FCGR1A, FCGR2B, FCN1, FCRLB, FGF1, FGF13, FGFBP3, FIG4, FIGNL1, FITM2, FKBP2, FKBP6, FKBP8, FLRT2, FLRT3, FMO2, FN1, FNDC3A, FOLR1, FOXC1, FOXH1, FOXL2, FOXO3, FOXO4, FRMD7, FSCN2, FSHB, FUCA1, FUT7, FXYD3, FZD1, G6PD, GABRB1, GABRB3, GADD45A, GALNTL5, GAPDHS, GAS6, GATA2, GATA3, GATA5, GATAD2B, GBA1, GBP4, GCFC2, GCLM, GDI1, GEMIN5, GGT1, GIP, GJB4, GLO1, GLYR1, GNA15, GOLGA4, GOLGA7, GOSR2, GP9, GPC1, GPM6B, GPR15, GPR21, GPR3, GPR62, GPRC5A, GPRC5B, GRIA1, GRIK4, GRIN2A, GRK2, GRM5, GRSF1, GSK3B, GSN, GSTM2, GTF2F2, GTF2H2, GTF2I, GUCA1ANB-GUCA1A, GUCY1B1, GUCY2D, GUSB, GZMM, H1-5, H2AC19, H2AJ, H2AZ1, H2BC8, H4C1, H4C2, H4C6, HCK, HCN1, HECTD2, HECW2, HERC5, HES1, HEY1, HEY2, HFE, HGF, HGFAC, HIF1A, HINT1, HIP1R, HLA-B, HLA-DPB1, HLA-DQA2, HLA-DQB2, HLA-DRB3, HLA-DRB5, HLA-G, HMCN1, HMGA2, HMGB1, HMGCR, HMGN1, HNF1B, HNRNPC, HNRNPM, HNRNPU, HOOK1, HOXA4, HOXA5, HR, HRH4, HRNR, HSBP1, HSP90AB1, HSPA12B, HSPA1A, HSPB8, HTR2B, HTRA4, HTT, ID4, IDE, IDO1, IFNA1, IFNA14, IFNA16, IFNA5, IFNB1, IFNG, IFT43, IFT88, IGBP1, IGF2, IGF2BP3, IGFBP2, IGLL1, IHH, IK, IKBKB, IL10, IL12A, IL12RB1, IL13RA2, IL15, IL18R1, IL1RAP, IL2, IL23A, IL25, IL27, IL31RA, IL6ST, ILF3, IMPA2, INCENP, ING2, ING3, INO80C, INO80D, INPP4A, INPPL1, INSC, INSL3, INTU, IP6K2, IQCB1, IQGAP2, IQSEC2, IQSEC3, IRGM, IRS1, ISLR, ITGA3, ITGA4, ITGB1, ITGB2, ITGB3, ITLN1, JAG1, JAK2, JCHAIN, JMJD6, KCNA4, KCNB1, KCNC2, KCNE2, KCNE4, KCNE5, KCNG1, KCNG4, KCNJ10, KCNJ3, KCNK3, KCNMA1, KCNMB1, KCNMB3, KCNN4, KEL, KHDRBS2, KIAA0319, KIF2B, KIF4A, KIT, KLF12, KLF7, KLHDC1, KLHL24, KLRK1, KMT2E, KMT5A, KMT5C, KRAS, KREMEN1, KRT3, KRT72, KRT81, KRTAP4-5, KRTAP5-11, LACTB, LAMA5, LAMB1, LAMB2, LAMC1, LAMP1, LAMP3, LAMTOR5, LAPTM5, LARGE1, LARP4B, LARS2, LCA5, LCLAT1, LCN1, LDB1, LEMD3, LGALS9C, LGR4, LIME1, LMNA, LMTK2, LOC102723407, LPIN1, LPL, LRFN4, LRP1, LRP2, LRP6, LRRC39, LRRC4B, LSM4, LY6G6D, LYN, MACROH2A1, MAGEA3, MAGEC3, MAGEL2, MAGT1, MAP1B, MAP2K7, MAP3K20, MAP3K3, MAP3K8, MAP4K4, MAP9, MAPK11, MAPK6, MAPKBP1, MAPRE2, MARCHF1, MARK4, MBNL1, MC3R, MCAT, MCHR1, MCL1, MCM4, MECP2, MED12, MED31, MEF2A, MFAP5, MFN2, MFSD2A, MGAT1, MICAL1, MICALL2, MID1IP1, MLH1, MLYCD, MMP2, MMP27, MMP8, MOV10, MRPL1, MRPL9, MRPS15, MSX1, MT-ND4, MTA1, MTHFD1L, MTHFR, MTOR, MTREX, MUC2, MUL1, MVB12A, MYB, MYH14, MYH9, MYO16, MYO18A, MYO1A, MYO1D, MYO1G, MYOCD, MYOD1, N4BP3, NACA, NAP1L1, NAT10, NBN, NCAPG, NCF2, NCKAP1L, NCSTN, NDN, NDRG4, NDUFA13, NDUFB10, NDUFB9, NDUFS2, NDUFS8, NEDD4L, NEDD9, NEFL, NEIL2, NEK2, NELFE, NEURL1, NFATC4, NFE2L2, NFKB1, NGEF, NHERF1, NIN, NKAP, NKIRAS1, NKX2-5, NLRP5, NLRP6, NMB, NOD2, NODAL, NOLC1, NONO, NOP53, NOS3, NOTCH1, NOX1, NPPA, NPRL3, NQO1, NR1D1, NR1H2, NR1H4, NR2E1, NR3C1, NR4A2, NRP1, NSUN2, NSUN5, NT5E, NTNG1, NTNG2, NTRK1, NUDT10, NUDT18, NUMA1, NUP214, NUP62, NVL, OAS3, OAZ1, OGFOD3, OGG1, OGN, OLR1, ONECUT2, OPA1, OPN5, OR10Z1, OR13D1, OR1Q1, OR2K2, OR2T10, OR4D6, OR52B4, OR7C2, OR7G1, OR8G1, ORM1, OSGEP, OTOP2, OXT, OXTR, P2RX7, P2RY1, P3H4, PACS2, PAFAH1B2, PAK1, PAQR7, PBRM1, PCBP1, PCDH11Y, PCDH12, PCDHGA7, PCLO, PCSK9, PDCD4, PDE1A, PDE4B, PDE4DIP, PDGFA, PDGFRA, PDGFRB, PDHA1, PDHA2, PDK1, PDZD7, PEX26, PFDN5, PGK1, PHACTR3, PHC2, PIGA, PIGL, PIGZ, PIK3C2A, PIK3R1, PIK3R2, PIK3R6, PINK1, PINX1, PIP5KL1, PITPNC1, PKP1, PKP2, PLA2G12B, PLA2G3, PLA2G5, PLA2G6, PLAGL2, PLCB1, PLCB3, PLCG1, PLCZ1, PLD2, PLEKHA8, PLOD1, PLPP4, PLXNB2, PML, PNPT1, PODN, POLD4, POM121L2, PPARG, PPAT, PPFIA1, PPIA, PPIH, PPM1D, PPM1L, PPP1R15A, PPP1R3G, PPP2CB, PPP2R1A, PPP2R5D, PPP3CA, PRICKLE4, PRKAA1, PRKAA2, PRKACB, PRKAR1A, PRKCA, PRKCB, PRKCD, PRKCQ, PRKCSH, PRKCZ, PRKN, PRNP, PROX1, PRPF19, PSEN2, PSMA8, PSMB8, PSMC6, PSMD1, PSMD2, PSMD9, PTCD2, PTCH1, PTGDR, PTGS2, PTK2B, PTN, PTPN1, PTPRC, PTPRJ, PYCARD, PYGL, RAB11FIP1, RAB12, RAB13, RAB17, RAB18, RAB23, RAB26, RABGGTA, RAC1, RAE1, RAG1, RAG2, RANBP2, RANGAP1, RAP1B, RAP1GAP2, RARB, RASA1, RASA2, RASA4, RASL11A, RAX, RB1, RB1CC1, RBBP5, RBP4, RDH11, RDM1, RDX, REG4, RFFL, RFK, RFWD3, RGCC, RGS12, RGS8, RHBDD2, RHCG, RHEB, RHEX, RHOH, RHOQ, RIF1, RINL, RLN1, RNF115, RNF167, RNF185, RNF31, RNF5, ROBO2, ROMO1, RPE65, RPL10L, RPL17, RPL28, RPL38, RPL6, RPRD1A, RPS14, RPS16, RPS19, RPS21, RPS3, RPS7, RPTOR, RTBDN, RTCA, RTN4, RUNX3, RXRB, RYR2, S100A7, SAMD4B, SAMD8, SAMSN1, SAP18, SASH1, SATB1, SBF1, SBSPON, SCAMP1, SCAP, SCN1A, SCN2B, SCN5A, SCRG1, SCRT2, SDHAF3, SDHC, SEC22B, SEC24C, SELENOT, SEMA3E, SEMA4F, SENP2, SEPTIN6, SERINC1, SERPINB12, SERPINE1, SERPING1, SETD2, SFPQ, SFRP2, SFTPC, SGTB, SH3BP1, SH3BP4, SH3KBP1, SHANK3, SHISA6, SHMT2, SIK1, SIN3A, SIPA1L1, SIRT1, SIRT2, SIRT7, SIX4, SKA3, SLC16A12, SLC16A3, SLC17A1, SLC18A2, SLC23A1, SLC23A2, SLC25A28, SLC26A7, SLC2A5, SLC39A8, SLC43A2, SLC4A7, SLC5A5, SLC5A9, SLC6A15, SLC7A7, SLC9A5, SLCO1C1, SLCO5A1, SLF1, SLFN12, SLIT2, SLITRK3, SMAD3, SMARCAD1, SMARCB1, SMARCC2, SMCR8, SMURF2, SMYD1, SMYD3, SNAI1, SNAP23, SNAP25, SNCA, SNCG, SNRNP200, SNW1, SNX10, SNX14, SNX27, SOD1, SORL1, SOX11, SOX18, SOX9, SP7, SPACA4, SPAST, SPDL1, SPHK1, SPINT1, SPIRE2, SPP1, SPRR4, SPRY4, SPSB2, SPTA1, SPTBN1, SPTBN4, SREBF1, SRF, SRI, SRMS, SRSF2, SRSF7, SSBP1, SSNA1, SSTR4, ST6GALNAC1, ST8SIA4, STARD7, STAT5A, STK24, STOM, STOML2, STRAP, STX1A, STX4, STXBP1, STXBP2, SULF1, SULT1A4, SUMO2, SUN2, SUPT6H, SUZ12, SYN2, TAF1, TAF9, TAP1, TAS2R20, TBC1D21, TBK1, TBX5, TBXA2R, TCF7L2, TEK, TERT, TFDP1, TGFB1, TGFB2, TGFB3, TGFBR1, THSD4, TICAM2, TIMELESS, TIMM10B, TIMM22, TIMM50, TIMP1, TJAP1, TJP1, TLR3, TLR4, TLR9, TM7SF2, TMCO1, TMEM106A, TMEM108, TMEM178A, TMEM59, TMEM98, TMOD4, TMSB10, TNFAIP1, TNFSF11, TNFSF4, TNN, TNP1, TNR, TOR1A, TOX, TP53RK, TPD52L1, TPO, TRAF6, TRAPPC12, TREM2, TRIAP1, TRIM14, TRIM25, TRIM58, TRIM60, TRPM1, TRPV4, TRUB1, TSC1, TSC2, TSPAN13, TSPO, TST, TTYH2, TUBA1B, TUBG1, TUT4, TWIST2, TXN, TXN2, UBA1, UBA7, UBB, UBE2B, UBE2L3, UBQLN4, UBR2, UBR5, UBXN2A, UCP2, UGT2B28, UGT2B7, UNC119, UQCC2, UQCRH, URM1, USP12, USP30, USP44, USP47, USP7, VDAC2, VDR, VEGFA, VEGFC, VIL1, VPS33A, VPS4A, WARS1, WNT3, WNT3A, WNT4, WNT5A, XDH, XKR4, XPOT, XXYLT1, XYLB, YBX3, YIPF1, ZC3H12A, ZC3H12B, ZDHHC12, ZDHHC3, ZEB1, ZFP36, ZFP36L1, ZFP64, ZNF354B, ZNF583, ZNF618, ZNF655, ZNF721, ZNF792, ZNF804A, ZNRF4, ZP3, ZW10

Column: mmc5.xlsx-h_all_v2022_1_Hs_symbols-Unnamed_157
Genes (1236): ABCA1, ABCA6, ABCC1, ABCC3, ABCD1, ABHD3, ABL1, ACADM, ACADS, ACADSB, ACD, ACE2, ACTA2, ACTB, ACTN2, ACVR1, ACVR2B, ADA2, ADAM17, ADAM23, ADAM32, ADAMTS10, ADAP2, ADH6, ADIPOR2, ADM, ADNP, ADORA2A, ADORA3, ADPRH, ADRA1A, ADRA1B, ADRA2A, ADRA2B, ADSS1, AGAP2, AGAP3, AGER, AGO1, AGO3, AGTPBP1, AGTR1, AIF1, AKAP4, AKAP6, AKR1C1, ALG10, ALKBH1, ALOX5AP, ALX1, AMDHD2, AMN, ANAPC5, ANG, ANKRD1, ANKRD17, ANKRD31, ANKRD53, ANO6, ANXA1, APBB1, APCS, APOB, APOBEC3C, APOC1, APOE, APP, APPL2, ARFIP2, ARG1, ARHGAP12, ARHGAP8, ARHGEF10, ARHGEF28, ARID5B, ARL2, ARL8A, ARSB, ARX, ATG5, ATP1A1, ATP2A2, ATP2B1, ATP5F1A, ATP5F1C, ATP6V1A, ATP6V1D, ATP6V1F, ATP7B, ATRX, AURKA, AURKB, AVP, B2M, BABAM1, BACH1, BAD, BAG3, BARD1, BAZ2A, BBC3, BBS4, BBS7, BCL6, BCO1, BDNF, BIRC6, BLMH, BLNK, BMI1, BMPR1B, BORCS8-MEF2B, BRAF, BRSK1, BTAF1, BTBD18, C10orf71, C1QBP, C4BPB, CACNA1H, CACNA2D1, CACNB2, CACNG1, CACNG5, CAD, CALM1, CALR, CAMK2D, CAPN2, CARD10, CARTPT, CASP3, CASP8, CASP9, CASTOR2, CATSPERT, CAV2, CBFA2T3, CBX5, CCAR2, CCDC124, CCDC78, CCL1, CCL13, CCL19, CCL2, CCL24, CCN2, CCN3, CCNA2, CCND1, CCNI, CCR1, CCR10, CCSAP, CD151, CD209, CD247, CD300A, CD3E, CD47, CD55, CD68, CD74, CD79B, CD80, CD81, CDC14A, CDC25B, CDC45, CDC50B, CDH1, CDH20, CDK5RAP2, CDKL2, CDKL3, CDT1, CEACAM1, CENPN, CENPS, CEP120, CEP135, CEP170, CEP83, CFAP73, CHCHD1, CHD7, CHMP2A, CHMP2B, CHMP4B, CHP1, CHP2, CHRDL1, CHRNA7, CHTF8, CISH, CIT, CKAP5, CLCN4, CLCNKB, CLIC2, CLIC6, CMA1, CNGA1, CNIH2, CNKSR2, CNOT3, CNOT7, CNR2, CNTF, CNTN1, CNTROB, COBL, COG1, COG7, COL25A1, COL28A1, COL2A1, COL5A1, COMP, COPS5, COQ9, CORO1A, COX5A, COX7A1, COX7B, CPD, CPLANE2, CPLX3, CRK, CRYAB, CSDE1, CSF1, CSF1R, CSK, CSNK1G2, CSNK2A2, CSNK2B, CTDSPL2, CTF1, CTNNB1, CTSB, CTSH, CTSV, CTTNBP2NL, CUL3, CUL4A, CUL4B, CXCL13, CXCL17, CYB5R3, CYFIP1, CYP4A11, CYP4F12, DAPK2, DARS1, DAZ3, DAZL, DBI, DBNL, DCN, DDB1, DDOST, DDT, DDX11, DDX19B, DDX3X, DDX46, DDX56, DEFA1, DEK, DGAT2, DHRS7B, DHRS7C, DHX58, DIABLO, DIAPH2, DIO2, DISC1, DKK1, DLG1, DLG2, DLX4, DMBX1, DMPK, DMRT3, DMXL2, DNAAF4, DNAH14, DNAH8, DNAJB8, DNTTIP1, DOCK10, DOCK2, DOCK4, DPM1, DPP6, DRD3, DSC3, DSCAM, DSG2, DSP, DVL1, DVL2, DVL3, DYNC1I2, DYNLL1, ECT2, EDEM3, EDNRA, EED, EEF1AKMT2, EEF1B2, EFNA1, EGR2, EHD4, EHMT1, EIF2AK4, EIF2B1, EIF2S2, EIF4E, EIF4G1, EIF5A, EIF5AL1, EIF6, ELOVL6, ELP4, EMB, EME1, EMILIN2, EML2, EML4, ENG, ENPEP, ENPP2, ENTPD2, EP300, EP400, EPAS1, EPB41L2, EPB41L5, EPCAM, EPHA2, EPHA7, EPHB2, EPHX2, ERBB2, ERBB3, ERBB4, ERBIN, ERCC6, ERH, ERO1A, ESRRG, ETNPPL, ETV4, EXOSC2, EXT1, EYA1, F2R, F3, FABP3, FAM20C, FANCL, FAP, FASTKD2, FAT1, FBL, FBXL12, FBXL16, FBXO2, FCGR1A, FCGR2B, FCRL1, FDXR, FGF19, FGF2, FGF22, FGF5, FGFR2, FKBP10, FKBP1B, FKTN, FLCN, FLII, FLNA, FLRT1, FLRT2, FLT1, FLT4, FMO5, FOLR1, FOXA2, FOXF1, FOXO4, FOXP3, FRAS1, FSCN3, FXYD2, FYN, FZD4, FZD5, FZD7, G6PD, GABARAPL1, GABPB2, GABRB2, GABRD, GADD45A, GATA1, GATA2, GATA3, GBP4, GBP5, GCG, GCLC, GDF3, GEMIN7, GET3, GFAP, GGTLC3, GH1, GHRL, GINS2, GIT1, GJB1, GLI1, GNAQ, GPC2, GPER1, GPLD1, GPR12, GPR68, GPSM1, GPX2, GRIA2, GRID2, GRIK5, GRPEL1, GSK3A, GSK3B, GSTK1, GTF2H1, GUCA1A, GUCY2C, GUK1, H2AC17, H2BC1, H2BC17, H2BC21, H2BC6, H2BW1, H3C10, H4C15, H4C4, H4C5, HAAO, HABP2, HADH, HCLS1, HCN3, HDGFL2, HDGFL3, HELT, HEXB, HEY2, HHAT, HHEX, HIF1A, HIPK1, HLA-DOA, HLA-DQA1, HLA-DQB1, HLA-DRA, HLA-DRB1, HLA-DRB4, HLA-E, HMCN1, HMOX1, HNRNPF, HNRNPM, HNRNPU, HOXA5, HOXA6, HPCA, HPX, HRAS, HRG, HS3ST3B1, HSBP1, HSD17B10, HSP90AA1, HSPA1A, HSPA1B, HSPA8, HSPG2, HTR1B, HUS1, IFNA10, IFNA13, IFNA17, IFNA6, IFNG, IFNL1, IFT20, IGF1R, IGF2BP2, IGFBP3, IL10, IL12A, IL12B, IL15, IL17A, IL17RA, IL18, IL1B, IL2RA, IL5, IL7R, ILK, INHA, INO80C, INPP1, INPP5D, INSR, IQGAP1, IQGAP3, IRF6, IRS1, IRS4, IRX2, ISL1, ISYNA1, ITGA7, ITGB1, ITGB2, ITGB3, ITGB4, ITIH3, ITPKC, ITPR1, ITSN2, JADE1, JAG1, JAK1, JPH1, JUN, JUND, KANK1, KANK2, KAT6B, KCNA1, KCNA5, KCNB2, KCNC1, KCNC3, KCNE3, KCNE4, KCNE5, KCNH1, KCNH4, KCNJ11, KCNJ4, KCNMB1, KDM1A, KDM8, KEL, KHK, KHNYN, KIT, KLC4, KLF8, KLHDC10, KLHL20, KLHL22, KLRC2, KMT5C, KPNA2, KRAS, KRT13, KRT18, KRT4, KRT82, KRTAP4-3, KRTAP5-10, L3MBTL1, LAMA1, LAMA2, LAMA4, LAMB2, LAMC1, LAMP2, LAPTM5, LARP1, LAT, LATS1, LATS2, LCP2, LDHC, LETM2, LGALS9B, LGALS9C, LGMN, LHFPL5, LINGO4, LMNA, LMNB1, LMO4, LMOD1, LOC102723407, LPA, LPAR6, LRFN3, LRP2, LRP5, LRRK1, LRRK2, LRTM1, LSP1, LUM, LYZL4, LZTR1, MACF1, MAFF, MAGI2, MAGOHB, MAP2, MAP3K1, MAP3K5, MAPK1, MAPK9, MARCKS, MARF1, MBLAC2, MC1R, MC4R, MCEE, MCFD2, MCM5, MDFI, MDM4, MED22, MEF2C, MEIS2, MEP1A, MESP1, METTL3, MFF, MGAT2, MIF, MLYCD, MMP12, MMP2, MMP28, MMRN1, MMS22L, MOB4, MRE11, MRGBP, MRM3, MRPL10, MRPL15, MRPL44, MRPS11, MRPS16, MSH2, MSH6, MSX2, MT-ND4L, MTA3, MTCL2, MTMR2, MTNR1B, MTOR, MTR, MTSS2, MUC4, MUSK, MYC, MYH9, MYO1C, MYO1E, NAAA, NABP2, NALCN, NALF2, NAP1L2, NAPG, NAV3, NCBP1, NCDN, NCEH1, NCF1, NDFIP2, NDUFB10, NDUFC1, NDUFC2, NDUFS2, NECTIN2, NEDD4, NEDD9, NEFL, NEIL1, NETO1, NEURL1, NFASC, NFKB1, NFX1, NGF, NGFR, NKD1, NKD2, NKX2-5, NLGN1, NLRC3, NLRP3, NLRP7, NMBR, NME7, NOD1, NOD2, NOP10, NOS2, NOSIP, NOTCH1, NOTCH2, NOX1, NPAP1, NPPC, NPY5R, NQO1, NR1D1, NRG1, NRIP1, NRP1, NTNG1, NUDT15, NXF2B, OAZ2, OGT, OPA1, OPHN1, OR1M1, OR2T4, OR4K1, OR52I2, OR5A1, OR6K6, OR7A17, OR7A5, OR7D2, OR9A2, OSCP1, OSR2, OTUD5, P2RX3, P2RX6, P2RX7, P2RY6, P4HA1, P4HB, PAF1, PAFAH1B3, PAK2, PAM, PAM16, PAN3, PANX1, PARM1, PARVB, PASD1, PAXIP1, PBRM1, PC, PCDHGA6, PCSK9, PDE1C, PDE4D, PDGFB, PDGFRA, PDGFRB, PDHA2, PDHB, PDPK1, PECAM1, PEX2, PFN1, PGAP1, PGK2, PGM5, PHB2, PHC2, PHLDB2, PI4K2B, PIGB, PIGC, PIGU, PIGV, PIK3CA, PIK3R2, PIKFYVE, PINX1, PIP4P1, PIP5K1A, PIWIL1, PIWIL4, PKD1L1, PKD2, PKLR, PKN1, PKP2, PLA2G2D, PLA2G4A, PLAUR, PLCB1, PLCG2, PLEKHG4, PLK3, PLN, PLOD2, PMEPA1, PNISR, PNLIP, POFUT1, POFUT2, POLB, POLR2D, POLR2F, POM121, POM121C, POMC, POP1, PPARA, PPARG, PPFIA1, PPL, PPM1A, PPP1R15A, PPP1R8, PPP1R9B, PPP2R5A, PPP3CA, PPP3CB, PPP4R3B, PRCP, PRDM12, PRDX1, PRICKLE1, PRKAA2, PRKACA, PRKCE, PRKCZ, PRKN, PRNP, PROX1, PRPS1, PRRX1, PSEN1, PSMA3, PSMB10, PSMB11, PSMD13, PSMD2, PTEN, PTGDS, PTGR1, PTGS2, PTH, PTHLH, PTPN1, PTPN2, PTPRS, PYM1, RAB27A, RAB5A, RAB6A, RABEP1, RABGAP1L, RABGGTB, RAC1, RAC2, RACGAP1, RAD1, RAD21L1, RAET1E, RAMP1, RANBP17, RANGAP1, RAPGEF2, RARG, RASL10A, RBBP8, RBM10, RBM15B, RCC2, RDH11, RDX, REG3G, RELA, RELN, REN, REST, RFFL, RFLNA, RFT1, RGN, RGS19, RHOA, RHOB, RHOQ, RHOU, RIF1, RIMBP3B, RIMKLB, RIPK1, RLIM, RLN2, RLN3, RMDN1, RNF157, RNF168, RNF8, RNMT, RPA2, RPF2, RPL10, RPL10A, RPL23, RPL36AL, RPS15, RPS6KA5, RSPH9, RSPO1, RSPO2, RXRA, RXRG, RYR3, S100A12, S100A7, S100A8, SAP30, SAR1B, SART3, SCARB1, SCG2, SCN4B, SCN5A, SCN7A, SDC1, SDC4, SDCBP, SDE2, SDHD, SEC22B, SEMA3D, SEMA3F, SEMA4A, SEMA4G, SEMA5A, SEPTIN12, SERPINA12, SERPIND1, SERPINF1, SETD2, SF1, SFN, SFPQ, SFTPD, SFXN3, SH3GL3, SHANK3, SHISA8, SHTN1, SIAH2, SIRT1, SIRT2, SIRT6, SIX4, SKA1, SKI, SLAMF1, SLC11A1, SLC12A1, SLC15A3, SLC15A4, SLC22A25, SLC23A1, SLC25A1, SLC25A43, SLC26A2, SLC26A6, SLC2A1, SLC2A4, SLC34A1, SLC36A4, SLC38A2, SLC38A9, SLC39A13, SLC47A1, SLC4A4, SLC4A7, SLC6A1, SLC6A17, SLC6A18, SLC6A5, SLC6A8, SLC9B2, SLCO1C1, SLFN14, SLIT2, SLITRK5, SMAD4, SMARCB1, SMARCD1, SMOX, SMPD3, SMUG1, SNAP25, SNCA, SNX12, SNX19, SNX3, SOCS4, SOD1, SOS1, SOS2, SOSTDC1, SOX17, SOX2, SP3, SP7, SPAAR, SPAG16, SPAG6, SPATA46, SPC25, SPIN3, SPNS2, SPP2, SPPL2A, SPRED1, SPRN, SPRY4, SPTAN1, SPTBN2, SRC, SRCIN1, SREBF1, SREBF2, SRGAP2, SRP9, SRY, SSTR5, ST14, ST8SIA5, STAC, STAP1, STAT1, STAT3, STAT5B, STBD1, STRA6, STRADB, STRN, STX1B, STX5, STXBP2, STXBP3, STXBP4, STYXL1, SUCLG2, SVEP1, SYCE2, SYCP1, SYNE1, SYNE3, SYNPO2L, SYP, SYT1, SYT11, SYTL2, TACSTD2, TADA3, TAF10, TAF9, TAOK1, TARBP2, TAS2R50, TASL, TBL1XR1, TBX6, TCF23, TCN2, TEKT2, TERF1, TERT, TEX101, TEX261, TF, TFDP1, TGFA, TGFB1, TGFB2, TGFBR1, TGFBR2, TGFBR3, TGFBRAP1, THBS1, THOC3, TIMM13, TIRAP, TJP3, TKFC, TLN2, TLR1, TLR3, TLR9, TM4SF1, TMC8, TMED3, TMEM102, TMEM163, TMEM165, TMEM230, TMEM33, TMEM37, TMEM65, TMF1, TMOD3, TMSB4Y, TMTC2, TNF, TNFAIP3, TNFRSF14, TNFRSF4, TNFRSF9, TNFSF15, TNIP3, TNMD, TNN, TNNT1, TNRC6A, TOLLIP, TOMM20, TP53, TP63, TPGS1, TPR, TRAF2, TRAIP, TRAK2, TRAM1L1, TRAPPC9, TRHDE, TRIM26, TRIM27, TRIM6, TRIM63, TRIM8, TRMT1L, TRPM4, TRPM5, TRPV4, TSEN34, TTC36, TTL, TUBA4A, TUBB8B, TXK, U2AF1, UBASH3B, UBE2N, UBE2Q2, UBE2U, UBE3A, UBL5, UBR1, UBR5, UBXN2A, UCP3, UGT1A10, UGT1A8, UGT2B10, UHMK1, UNC5C, UPF1, UQCC2, UQCC3, USP42, USP43, USP45, USP49, VAPA, VAPB, VCP, VDAC3, VMA22, VPS28, VPS35, VPS37C, VPS4A, VPS51, WAPL, WAS, WBP2NL, WDR45, WFDC10A, WIPI1, WNK2, WNK3, WNT3A, WNT4, WNT5A, WNT6, WNT7B, WNT8B, WRAP73, XCL1, XPO1, XRCC5, YBX3, YEATS2, YTHDC1, YTHDF1, ZBTB46, ZC3H12A, ZC3H4, ZC4H2, ZCWPW2, ZDHHC17, ZNF384, ZNF385A, ZNF8, ZNF830, ZNF98, ZPLD1

Column: mmc5.xlsx-h_all_v2022_1_Hs_symbols-Unnamed_158
Genes (1204): A4GALT, ABCA3, ABCA5, ABCB7, ABCC1, ABCC10, ABRAXAS2, ACAA1, ACADVL, ACAT1, ACE, ACOD1, ACOT13, ACSL6, ACTL6A, ACTN3, ACVR1C, ADAD2, ADAMTS16, ADAMTSL2, ADAR, ADCY8, ADCYAP1R1, ADGRE5, ADGRF3, ADORA2B, ADRA2C, AFAP1L2, AGL, AGO4, AGPAT3, AGPAT5, AGT, AGTR2, AHNAK, AHSG, AIF1, AIF1L, AJUBA, AK2, AKAP9, AKR1C2, AKR1C3, AKT1, AKTIP, ALB, ALCAM, ALG1, ALKAL2, ALS2, ALS2CL, AMIGO1, ANAPC1, ANAPC15, ANAPC2, ANAPC7, ANGEL1, ANGPT1, ANGPT2, ANO9, ANTKMT, ANXA6, AP1B1, AP2S1, APLP2, APOA1, APOBEC3A, APOBEC3B, APOC1, APOC2, APOH, APPL1, APPL2, AQP4, ARAP1, ARC, ARCN1, ARF6, ARHGAP15, ARHGAP24, ARHGAP42, ARHGEF19, ARHGEF2, ARHGEF9, ARID2, ARID4A, ARL2BP, ARNT, ASB1, ASCL1, ASH2L, ASTN2, ASXL1, ATAD5, ATF1, ATOH1, ATP1A1, ATP1A2, ATP2A3, ATP2B2, ATP5F1B, ATP5MF, ATP6V0D2, ATP6V1B1, ATRX, AURKB, AURKC, AUTS2, AVPR1A, B2M, B3GALT6, B4GALT6, BAG5, BAG6, BAZ1A, BBS1, BBS9, BBX, BCDIN3D, BCL2, BCL2L13, BCL3, BCL7C, BCR, BDNF, BEST1, BIRC5, BLCAP, BLOC1S2, BLOC1S5, BMERB1, BMP15, BMP2, BMP4, BMP7, BPY2, BRAF, BRCC3, BRD4, BRMS1L, BST1, BTG2, BTK, C2CD2L, C3, C4BPA, CACNB3, CACNG4, CALM1, CALM2, CALR, CALY, CAMK2A, CAMK2N1, CAPN5, CAPZA3, CARD16, CARHSP1, CASQ2, CASR, CAV1, CBL, CBX2, CCDC186, CCKBR, CCL14, CCL19, CCL2, CCL20, CCL3, CD207, CD320, CD36, CD53, CD6, CDC25C, CDH19, CDK1, CFAP69, CFP, CHD5, CHI3L1, CHMP2A, CHMP2B, CHMP4C, CHP2, CIDEB, CLASP2, CLDN16, CLIC4, CLN3, CLTC, CLTRN, CMKLR2, CMYA5, CNEP1R1, CNGA3, CNIH2, CNOT4, CNTN1, COL1A1, COL2A1, COL3A1, COL6A1, COLEC12, COMMD1, COPA, COPS3, COPS5, COPZ2, COX7A2, COXFA4, CPAP, CPLX3, CPSF1, CPXM1, CRB3, CRIPTO, CRKL, CSF2, CSK, CSNK1G3, CSNK2A1, CST4, CTCFL, CTDSP1, CTNNA1, CTSH, CTSK, CTSL, CUEDC2, CUL4A, CUL9, CXCL12, CXCR4, CXCR5, CYBB, CYFIP1, CYP11B1, CYP27C1, CYP4A11, CYRIB, CYTL1, DAAM2, DAG1, DAPK3, DAZ2, DBN1, DBNL, DCAF16, DCHS1, DCSTAMP, DDB1, DDIT3, DDR2, DDX3X, DDX5, DDX51, DDX60, DEF6, DEFA1, DEFA3, DEFB1, DEFB114, DEFB127, DEPTOR, DET1, DGKA, DGUOK, DHX36, DHX9, DIAPH1, DIAPH2, DICER1, DIRAS1, DIS3, DLD, DLG1, DLG4, DLG5, DLGAP2, DLL1, DMBX1, DMRT1, DMRTA1, DMTN, DNAAF19, DNAH9, DNAI3, DNASE1, DNASE2B, DNM3, DNTT, DPF2, DPH6, DPP10, DRAM2, DRC1, DRD1, DRD2, DRD4, DSCAML1, DUSP1, DUSP19, DUSP22, DUSP3, DVL1, DVL3, DYNC1LI1, DYNC1LI2, DYRK3, DZIP1, E2F1, E2F4, ECM1, EDNRA, EDNRB, EEF1D, EFNA5, EGFLAM, EHD3, EHMT1, EIF2AK1, EIF2AK2, EIF3H, EIF4EBP1, EIF4G2, EIPR1, ELANE, ELMO1, ELOB, ELOVL5, EMD, EML3, EML5, ENPP1, ENSA, ENTPD6, EPAS1, EPHA8, EPHB3, EPO, ERBB2, ERBB4, ERBIN, ERCC1, ERCC8, EREG, ERGIC3, ERN1, ESR1, EVI2B, EXOSC3, F12, F3, FA2H, FABP3, FABP5, FADD, FASLG, FBH1, FBXL15, FBXL6, FBXO11, FBXW5, FCGR2B, FCGR3A, FCN2, FCRL3, FCRLB, FER, FERMT1, FEV, FFAR3, FGF2, FGF23, FHOD3, FICD, FIG4, FIP1L1, FKBP8, FLRT1, FLRT3, FOS, FOXC1, FOXC2, FOXE1, FOXF1, FOXJ1, FOXL2, FOXP1, FOXP3, FRAT1, FRMD7, FURIN, FUT8, FXYD1, FYN, FZD6, GAA, GAB1, GABRA2, GABRB3, GABRE, GADD45GIP1, GAPDH, GAS2L2, GATA1, GATA2, GATA3, GATA4, GBA1, GBF1, GBP5, GBP6, GBP7, GCA, GCGR, GCK, GDF6, GDPD2, GFI1, GH2, GIT1, GJB2, GJD3, GLI2, GLS, GMPPB, GNG5, GOLGA2, GOSR1, GPER1, GPR18, GPRC5B, GPX4, GREM1, GRIA3, GRIN1, GRK5, GSK3A, GSK3B, GTF2H2, GUCA1ANB-GUCA1A, GUCY2F, H1-5, H2AC6, H2BC1, H3C14, H3C2, H4C13, H4C14, H4C2, H4C6, HACD1, HACD4, HAP1, HBEGF, HCK, HCLS1, HCRT, HDAC1, HELZ, HEMK2, HERC1, HES1, HFE, HGF, HIF1A, HIKESHI, HIPK1, HJV, HLA-DOB, HLA-DQA2, HLA-DQB2, HLA-DRB1, HLA-DRB5, HLA-F, HMOX1, HNRNPD, HNRNPU, HOOK2, HOXA7, HPCA, HPGDS, HRAS, HRC, HRG, HS3ST3A1, HSD17B7, HSPA1A, HSPA1B, HSPA9, HTR1D, HTR2A, HYAL1, ID1, ID4, IDO1, IFNA13, IFNA17, IFNA21, IFNA7, IFNK, IFNW1, IFT140, IGF1R, IGF2, IGFBP4, IKBKB, IL10RA, IL12B, IL12RB2, IL13, IL15RA, IL16, IL17A, IL18, IL1B, IL2RB, IL34, IL4, IL6, IMPACT, INHBA, INO80, INPP4A, INPP5K, IP6K3, IPO9, IQCF1, IQGAP3, IRAK1, IRAK4, IRF1, IRF7, IST1, ITCH, ITGA7, ITGA9, ITGB3, ITGB4, ITGB7, ITIH4, ITPKB, ITPR1, ITPRID2, ITSN1, JAG1, JAK2, JAM3, JUP, KANK1, KCNA2, KCNA6, KCNC2, KCND1, KCNE4, KCNE5, KCNH2, KCNH3, KCNH5, KCNJ12, KCNJ5, KCNJ8, KCNK4, KCNK6, KCNMA1, KCNMB4, KCNN2, KDM1A, KHDRBS1, KIF11, KIFAP3, KIRREL3, KISS1, KIT, KLB, KLHDC1, KLRK1, KMO, KNDC1, KREMEN2, KRT5, KRT83, KRTAP9-3, LAMB1, LAMP1, LAMTOR2, LBR, LCK, LCN2, LDHB, LDLR, LDLRAP1, LFNG, LGALS1, LGR5, LHX2, LIPC, LMAN1L, LMBR1L, LMNA, LONP2, LOX, LPCAT4, LPL, LRAT, LRP1, LRP5, LRRC8A, LTF, MACF1, MACROH2A2, MAD2L1, MAGEA3, MAGEF1, MAGI2, MAL, MALL, MAML1, MAP1LC3A, MAP2K4, MAP3K13, MAP7, MAPK10, MAPK11, MAPK15, MAPK3, MAPKAPK3, MAPT, MBOAT1, MC5R, MCC, MCM6, MCOLN3, MDFIC, MED25, MEF2C, MEF2D, MELTF, MET, METTL21C, MFAP5, MFNG, MFSD2B, MGAT3, MINAR1, MINDY4, MISP, MLXIPL, MMP14, MMP3, MMRN2, MNDA, MORF4L2, MRPL22, MRPS18C, MRPS34, MRPS9, MSH2, MSL1, MT-ND5, MT3, MTOR, MTPAP, MTPN, MTRR, MTX2, MUC6, MYG1, MYO1B, MYO5B, MYOC, NAA80, NACC2, NAP1L3, NAPA, NBDY, NBL1, NCBP1, NCK2, NCKAP1L, NCOR2, NCSTN, NDEL1, NDUFA13, NDUFB4, NDUFC1, NDUFC2, NEDD1, NEDD9, NEIL1, NF1, NFKBIZ, NFXL1, NGF, NHERF1, NHERF4, NIBAN1, NIT2, NKX2-5, NKX6-1, NLGN1, NLRC5, NLRP12, NLRP3, NLRP7, NMD3, NMT1, NOC2L, NOG, NOL6, NOS1, NOS3, NOTCH2, NOTCH4, NOXRED1, NPL, NPLOC4, NPPA, NPR2, NPSR1, NQO1, NR0B2, NR2C1, NR2E1, NR3C1, NR4A1, NRAS, NRBP1, NRP1, NRP2, NRXN1, NSFL1C, NT5C, NT5E, NTAN1, NUCLEOLIN, NUMB, NUP155, NUP205, NUP58, OAS1, OR10A3, OR2AP1, OR2T11, OR51E1, OR5D13, OR5L2, OR6N1, OR7C1, OSCAR, OSTN, P2RX4, P2RX7, PABPC1, PAFAH1B1, PAK3, PANX1, PARK7, PARL, PARP4, PBK, PBRM1, PCDHGA5, PCK1, PCK2, PCSK1N, PDE2A, PDGFB, PDHB, PDK1, PDPN, PENK, PEX5, PF4, PFN2, PGLYRP1, PGM1, PHF10, PHF12, PIGF, PIGU, PIK3AP1, PIK3CA, PIK3R1, PIK3R3, PIK3R4, PILRB, PISD, PITPNM1, PIWIL2, PIWIL4, PKP4, PLA2G3, PLA2G4D, PLD4, PLEC, PLEK, PLEKHA1, PLET1, PLK1, PLOD3, PMAIP1, PNLIPRP2, PNPLA3, POLR2C, POLR2I, POM121L2, POU6F2, PPARD, PPARG, PPARGC1B, PPBP, PPID, PPM1B, PPP1CC, PPP1R35, PPP3R1, PPP4C, PPP6R3, PRAP1, PRDM13, PRDM9, PREX1, PRICKLE1, PRIM1, PRKAB2, PRKAG3, PRKAR1A, PRKCA, PRKCE, PRKCQ, PRKN, PROM1, PRPS2, PSEN1, PSMC2, PSMC3, PSMD1, PSMD2, PSMD5, PSME1, PSME3, PSTK, PTAFR, PTCH2, PTGIS, PTN, PTPN11, PTPN22, PTPRA, PTPRD, PTPRZ1, PYCARD, PYCR1, QTRT1, RAB34, RAB38, RAB5A, RAB7A, RAB8B, RAC3, RAD21, RAD51C, RAF1, RALB, RAP2B, RAP2C, RAPGEF6, RASA3, RC3H1, RC3H2, RCN3, RDH11, RECK, RELN, REST, RETREG1, RGS7BP, RHNO1, RHOA, RHOG, RIPK2, RIPOR2, RIT2, RMDN1, RNF121, RNF13, RNF166, RNF168, RNF169, ROCK1, ROMO1, RP2, RPGRIP1L, RPL11, RPL19, RPL26, RPL29, RPL39, RPL5, RPS15A, RPS27A, RPS4Y2, RPS7, RPUSD4, RSPO3, S100A10, S100A7, S100A8, S100A9, S1PR3, SACK1D, SAP30, SCAND3, SCD5, SCG3, SCN1A, SCN5A, SCN8A, SCRIB, SDC1, SECISBP2L, SEH1L, SELE, SELENOS, SELENOT, SEMA3F, SEMA5A, SEMA6A, SEMA6D, SEMG1, SENP5, SEPTIN6, SERPINA1, SESN3, SF1, SF3A3, SF3B5, SFRP1, SGO1, SGO2, SH2B2, SH3GL2, SH3RF1, SHANK2, SHARPIN, SHH, SHMT1, SHMT2, SIAH2, SIGLEC15, SIRT1, SIRT6, SIX5, SKIL, SLC12A2, SLC15A4, SLC16A12, SLC16A7, SLC1A1, SLC20A1, SLC22A11, SLC24A2, SLC24A4, SLC25A16, SLC25A31, SLC2A3, SLC31A1, SLC32A1, SLC35B4, SLC36A2, SLC37A1, SLC38A2, SLC39A11, SLC39A12, SLC39A14, SLC40A1, SLC4A8, SLC5A5, SLC6A2, SLC6A8, SLC8A1, SLC8A2, SLC9A8, SLC9B2, SLFN11, SLITRK3, SLX4, SMARCD2, SMC1A, SMC3, SMG6, SMPD1, SNCA, SNF8, SNW1, SNX33, SOD1, SORCS1, SORD, SORT1, SOS1, SOS2, SOX18, SOX3, SOX4, SOX6, SOX9, SPAG9, SPHK2, SPI1, SPIC, SPOCK1, SPPL3, SPRTN, SPTB, SPTBN4, SQSTM1, SREBF1, SREBF2, SRSF5, SSH2, SST, SSTR1, SSTR4, ST8SIA4, STAT1, STAT3, STAT6, STEAP4, STIM1, STK24, STK39, STK4, STOML2, STRN, STX18, STX1A, STX8, STXBP3, SUCLG1, SULF1, SUMO4, SUN1, SUPT20H, SYCE2, SYCE3, SYK, SYNCRIP, SYNDIG1, SYNRG, SYT1, SYT2, TAF1, TAF12, TARDBP, TAX1BP3, TBC1D22B, TBL1X, TBL1XR1, TBX20, TCEA1, TCP1, TDO2, TECTA, TET1, TF, TGFB1, TGFB2, TGFBI, TGFBR2, TGFBR3, THBS2, TIGIT, TIMM10, TIPIN, TK1, TLE6, TLR2, TLR3, TMCO1, TMED3, TMEM106B, TMEM129, TMEM132E, TMEM150A, TMEM230, TMEM67, TMEM79, TMOD2, TMTC3, TNF, TNFAIP3, TNFAIP6, TNFAIP8, TNFSF4, TNK1, TNNT2, TNPO2, TOM1L2, TOMM22, TOMM70, TP53, TP53BP1, TPM1, TPMT, TPRKB, TPX2, TRAF3, TRAF6, TRAK2, TRAPPC4, TRAPPC5, TRIB3, TRIM17, TRIM21, TRIM29, TRIM65, TRMT112, TRPM6, TRPV2, TRPV4, TRRAP, TSLIG2, TSPAN4, TSSK2, TTPA, TUB, TUBA1A, TUBA3E, TUBB4A, TYMS, UBA52, UBE2B, UBE2J2, UBE2N, UBE2S, UBE2V1, UBQLN1, UGT1A7, UGT2A2, UGT2B15, UGT3A1, UPF1, USH1G, USP18, UTF1, VAC14, VAMP2, VCAM1, VCP, VEGFD, VILL, VIM, VMA12, VMAC, VPREB3, VPS26A, WASF1, WASHC5, WDR74, WDR77, WDR81, WFDC1, WFDC5, WHRN, WIPF1, WIPI2, WIZ, WNK1, WNK2, WNT10B, WNT11, WNT16, WNT4, WNT7A, WRAP53, WWC1, XIAP, XK, XPO1, XRCC6, YBX1, YWHAE, ZBTB17, ZCCHC2, ZDHHC4, ZDHHC7, ZDHHC9, ZFP36L1, ZFPM2, ZFYVE19, ZFYVE28, ZMIZ1, ZNF451, ZNF473, ZNF488, ZNF516, ZNF540, ZNF554, ZNF684
